Gene lists read by software from the paper's tables and supplementary files (Rummagene). Names were converted to human gene symbols, whatever the organism studied; row order is not kept.

Genes (13): AGXT APRT AR ATP6V0A4 CLCN5 CLDN16 CYP24A1 HPRT1 SLC12A1 SLC22A12 SLC34A3 SLC3A1 XDH
Column: main.nxml--Gene
Caption: presence of kidney stones in prepubescent children, or the identification of specific abnormalities (see **Table 1**)  List of genetic disorders associated with stone diseaseUrineAGXTARATP6V0A4AR/ADSLC12A1CaSRSLC3A1CYP24A1SLC34A3CLCN5XLRXDHAPRTCLDN16HPRT1SLC22A12

Paper: PMC9939363
